Paper: PMC12541060
Gene lists read by software from the paper's tables and supplementary files (Rummagene). Names were converted to human gene symbols, whatever the organism studied; row order is not kept.

Column: 41419_2025_8060_MOESM1_ESM.pdf-7-Gene
Genes (33): ACTA2 APOA2 CA9 CD163 CD247 CD3D COL8A1 CPE EMCN EPCAM ERBB2 FCRL5 FCRLA FOXA1 ITGAX JCHAIN KIT KRT14 KRT18 KRT6A KRT8 LGR5 MLANA MS4A1 NCAM1 NCR1 PDGFRA PDGFRB PECAM1 PLVAP SCGB2A1 SLC18A2 TAGLN

Column: 41419_2025_8060_MOESM1_ESM.pdf-21-TFs
Genes (5): CEBPG LEF1 SOX4 TCF7 TEAD4

Column: 41419_2025_8060_MOESM1_ESM.pdf-22-metaProgram1
Genes (34): AOPEP APBB2 ARID1B CERS6 DACH1 DENND1A DENND4C DNAH14 DNAJC15 EXOC4 FNDC3B IMMP2L KANK1 KIZ LAMA2 MLLT3 MSI2 NAALADL2 NCKAP5 NKD1 NOTUM NR6A1 NRXN3 PATJ PBX1 RBM39 RNF43 RUNX1 SNTB1 SPATA6L SYK TRPM3 TULP4 ZNRF3

Column: 41419_2025_8060_MOESM1_ESM.pdf-22-metaProgram2
Genes (35): AKAP13 ARHGAP26 ARL15 ATP10B CAMK1D CCSER1 DAPK2 DIAPH2 DOCK1 DST ERBIN EXT1 FAM13A FOXP1 FRYL GMDS KIF13B MAGI1 MID1 MYO1D MYO1E NEDD4L NR3C2 PARD3 PELI2 PRKG1 PTPRJ PTPRK PTPRN2 RBFOX1 SAT1 TCF7L2 TPM1 USP53 ZSWIM6

Column: 41419_2025_8060_MOESM1_ESM.pdf-22-metaProgram3
Genes (37): ACTB EEF1A1 EEF2 FTL GPX2 MT-CO1 MT-CO2 MT-CO3 MT-ND3 MT-ND4 PTMA RASGEF1B RPL13 RPL13A RPL28 RPL29 RPL3 RPL35 RPL36 RPL37A RPL8 RPLP0 RPLP1 RPLP2 RPS11 RPS15 RPS18 RPS19 RPS2 RPS3 RPS6 RPS8 RPS9 S100A6 SLC26A3 TMSB10 UBA52

Column: 41419_2025_8060_MOESM1_ESM.pdf-22-metaProgram4
Genes (38): ASPM ATAD2 ATAD5 BARD1 BRCA1 BRCA2 BRIP1 CENPF CENPK CENPP CEP128 CEP152 CIT CPAP DIAPH3 DNMT1 DTL EZH2 FANCA FANCI HELLS KNTC1 MELK MKI67 MMS22L NASP NCAPG2 NSD2 POLA1 POLQ PRIM2 PRKDC RBL1 RFC3 SCLT1 SMC4 TPX2 VRK1

Column: 41419_2025_8060_MOESM1_ESM.pdf-23-ATXN1
Genes (37): APCDD1 CADPS2 CCSER1 CDK6 CEMIP2 CHD6 CTTNBP2 CUX1 EXOC6B FOXO3 GCC2 GTF2I HIBADH INPP4B ITPR2 KANSL1 LEF1 MACROD2 MGAM2 MGAT5 NBEA NCOA2 NFAT5 OXR1 PARD3B PLCB1 PLEKHA5 PRKCA PTK2 RERE STK38 STK39 TBC1D5 VPS13B WWOX YAP1 ZMYM2

Column: 41419_2025_8060_MOESM1_ESM.pdf-23-ZBTB20
Genes (42): ABCA5 AOAH ARHGEF28 B4GALNT3 BAIAP2L1 CAPN8 CEACAM1 CFTR CHRM3 DIP2B DNM2 FGD4 FOXO1 GPBP1 GPCPD1 HEPH INSR KAZN KDM4C KDM6A KIAA1217 LIMA1 LPP LRBA LRMDA MAML2 MECOM MUC12 PDE4D PID1 PIP5K1B PLD1 PLS1 PPARG PRELID2 SATB2 SH3D19 SHROOM3 SYTL2 TAOK3 TCF12 VMP1

Column: 41419_2025_8060_MOESM1_ESM.pdf-23-RPL18
Genes (39): ACTG1 APOO ATP5F1E B2M DHFR EEF1D HLA-A HSPB1 INO80D JUND KRT8 LINGO1 MT-ATP6 MT-CYB MT-ND2 MT-ND5 PABPC1 PPDPF RACK1 RPL10 RPL11 RPL14 RPL15 RPL19 RPL27A RPL32 RPL37 RPL4 RPL6 RPL7A RPS14 RPS27A RPSA SLC27A6 SOX9 TMSB4X TPT1 TXNRD1 ZFP36L2

Column: 41419_2025_8060_MOESM1_ESM.pdf-23-TOP2A
Genes (37): ANKRD36C BAZ1B CASP8AP2 CDK5RAP2 CEP192 CEP295 CSE1L DDX11 DYNC2I2 ECT2 FAF1 FANCC GEN1 GPHN LMNB1 MGME1 MIS18BP1 MPHOSPH9 MSH2 MTBP MTHFD1L MYO19 NDUFAF6 PBX3 POLE RAD18 RANBP17 RGS3 RIF1 RTTN SMPD4 SPIDR SRPK1 SYNE2 TFDP1 WWOX ZRANB3

Column: 41419_2025_8060_MOESM1_ESM.pdf-24-MTSS1
Genes (16): BAZ2B BCAS3 CDC14B DGKD DPP6 FOCAD MAML3 MAPK14 MED13 OSBPL3 PAN3 PHACTR2 SAMD5 SEMA3C TNS3 ZNF638

Column: 41419_2025_8060_MOESM1_ESM.pdf-24-SSH2
Genes (15): ATP9A CAMK2D CTBP2 CTNNA1 FLNB HERC4 JMJD1C MACF1 MUC13 NEBL PDE8A POF1B RALGAPA2 SMURF1 ZNF91

Column: 41419_2025_8060_MOESM1_ESM.pdf-24-ZNF703
Genes (15): ARHGDIA BCAP31 CSMD1 FTH1 GAPDH HSP90AA1 KRT18 MT-ND1 RPL38 RPS16 RPS28 RPS29 RPS4X RPS5 SDC4

Column: 41419_2025_8060_MOESM1_ESM.pdf-24-NDC1
Genes (16): AHI1 APOLD1 CCDC138 CKAP5 GAS2L3 GINS1 ILF3 MAD1L1 NOP56 OTUD7A RNF157 SAE1 SMC1A TBCD TOPBP1 TRAPPC9
